Source: Rummagene, which extracts columns of genes from supplementary tables. Genes are given as human symbols even where the study used another organism, and not in the table's order.

Genes (13): ABCA4, ABCG5, AGL, AIRE, CD36, CFTR, DUOX2, GALC, GJB2, HFE, LIPH, SERPINB7, UGT1A1
Column: IANN_57_2447421.nxml-Table_1-Gene

Paper: PMC11721621
